Paper: PMC8766403
Source: Rummagene, which extracts columns of genes from supplementary tables. Genes are given as human symbols even where the study used another organism, and not in the table's order.

Column: fnins-15-791831.nxml--Gene_symbol; fnins-15-791831.nxml--Entrez_ID
Caption: datasets were chosen. Detailed descriptions and correlation coefficients of these genes are exhibited in **Table 2**  The candidate 18 genes manifesting prominent relationships between gene expression and GMV alterations in functional constipationENSG00000175267ENSG00000169064ENSG00000196090ENSG00000100628ENSG00000155893ENSG00000141750ENSG00000151789ENSG00000166002ENSG00000124212ENSG00000119042ENSG00000131373ENSG00000172346ENSG00000160299ENSG00000125740ENSG00000133401ENSG00000110446ENSG00000169856ENSG00000091664
Genes (18): CSDC2, ZNF385D, HACL1, SMCO4, FOSB, ONECUT1, SATB2, PCNT, VWA3A, PXYLP1, ASB2, SLC15A3, PTPRT, STAC2, PDZD2, SLC17A6, ZBBX, PTGIS
